Source: Rummagene, which extracts columns of genes from supplementary tables. Genes are given as human symbols even where the study used another organism, and not in the table's order.

Genes (8): TLR5, TLR6, TLR9, TLR2, TLR7, TLR3, TLR4, TLR1
Column: ijms-14-14008.nxml--TLR_receptor
Caption: (RLRs), nucleotide-binding oligomerization domain (NOD)-like receptors (NLRs) and C-type lectin receptors (CLRs) [8] (see **Table 1**)  TLRs with respective exogenous and endogenous ligandsTLR1TLR1/2TLR2TLR2/6TLR3TLR4TLR5TLR6TLR7TLR7/8TLR7/9TLR9

Paper: PMC3742229
